Paper: PMC12089397
Source: Rummagene, which extracts columns of genes from supplementary tables. Genes are given as human symbols even where the study used another organism, and not in the table's order.

Column: 41467_2025_59880_MOESM4_ESM.xlsx-Sheet1-10_Mitochondrial_Genes
Genes (10): MT-CO3, MT-ND3, MT-ATP6, MT-ND5, MT-ND1, MT-ND2, MT-CYB, MT-CO1, MT-CO2, MT-ND4

Column: 41467_2025_59880_MOESM4_ESM.xlsx-Sheet1-90_Ribosomal_Genes
Genes (90): RPL7A, RPL35A, RPL19, RPL13A, RPS10, RPL30, RPL26, RPL36A, RPS26, RPS19BP1, RPS18, RPS29, RPL21, RPL38, RPS13, RPS2, RPS12, RPL13, RPL35, RPL36AL, RPS16, RPL8, RPL17, RPL34, RPL23, RPS4X, RPS11, RPLP2, RPL6, RPS14, RPL18, RPSA, RPL18A, RPLP1, RPS19, RPL9, RPS6KA5, RPS25, RPS7, RPS27L, RPL29, RPS15A, RPL32, RPS6KA4, RPS6KC1, RPL7, RPS4Y1, RPS24, RPL10A, RPS9, RPL4, RPL14, RPL22, RPS23, RPL37, RPS28, RPS21, RPL26L1, RPL28, RPL12, RPS27A, RPL5, RPL27, RPL24, RPL10, RPL27A, RPS15, RPL3, RPL31, RPS6KA3, RPL11, RPL15, RPS27, RPS6KA1, RPL36, RPS6, RPS8, RPL41, RPS3A, RPS3, RPL37A, RPS5, RPS6KB2, RPL23A, RPS6KB1, RPS17, RPL7L1, RPS20, RPL22L1, RPL39

Column: 41467_2025_59880_MOESM4_ESM.xlsx-Sheet1-155_Non-variable_Genes_NVG
Genes (149): GAPDH, SH3BGRL3, BBLN, NDUFA13, ANXA2, EEF1D, TPI1, BEX3, PFDN5, RACK1, GSTP1, BTG1, H2AZ1, ARPC2, TSPO, CD81, SUMO2, HLA-A, EEF1G, SET, HLA-B, HLA-C, PTPRC, PSAP, UQCRB, LGALS1, HLA-E, CD48, SRGN, GNAS, HMGB1, NPM1, MZT2B, SAT1, SKP1, BTF3, PFN1, S100A4, MIF, H3-3A, CHCHD2, FCER1G, ACTG1, MYL12B, EIF3K, SRP14, CORO1A, UBA52, TPT1, S100A2, TMSB10, LDHB, CALM2, MT1E, HINT1, H3-3B, HMGN1, CTSS, ELOB, YBX1, NME2, EDF1, MT-ND4L, S100A6, HSPA8, S100A10, NDUFB2, HSP90AA1, UBC, FAU, B2M, DYNLL1, LST1, ATP5F1E, ACTB, COXFA4, CST3, EIF1, TXN, ARPC3, ITM2B, RPLP0, EEF1A1, SERF2, NAP1L1, CSTA, EIF4A1, COX4I1, FTL, COX7C, KLF2, TMSB4X, UQCRH, SLC25A5, KRT5, MYL6, TOMM7, TMA7, EEF2, FCN1, JUND, CALM1, ATP5F1D, TUBB, PABPC1, SEC62, SRSF5, HNRNPA1, IL32, TYROBP, HSP90AB1, ENO1, KRT19, SLC25A6, PKM, NACA, ATP5MJ, LDHA, MYL12A, HNRNPA2B1, FTH1, PRDX1, PPIA, GPX4, UQCRQ, MT2A, ATP5MG, PTMA, GUK1, UBB, PSMA7, ATP5MC2, EEF1B2, SLC25A3, NOP53, S100A16, ATP5PF, CFL1, CD63, RAN, COX6C, GABARAP, OAZ1, CYBA, DDX5, TXNIP, PTMS, S100A11, RAC1
